Paper: PMC6090742
Source: Rummagene, which extracts columns of genes from supplementary tables. Genes are given as human symbols even where the study used another organism, and not in the table's order.

Column: 13073_2018_570_MOESM5_ESM.xlsx-Tabelle1-Unnamed_2; 13073_2018_570_MOESM3_ESM.xlsx-Sheet1-Genes_selected_for_follow-up
Caption: contribution of off-target effects to the observed activity for a given siRNA [28]. Roughly 6**5**  Results of secondary screen, excel file format. (XLSX 50 kb)
Genes (219): AATF, ABHD16A, ACTR6, ADA, AKAP6, ANLN, APOA5, ARHGAP22, ARID4B, ARL13A, ATP6V1G1, ATR, AXDND1, AZGP1, BCAR1, BEST3, BRCC3, BRD2, BRD4, BUB1B, C10orf120, C11orf65, C1orf198, C6orf136, CAD, CALD1, CARD8, CARHSP1, CCDC92, CDC25B, CENPK, CETN2, CHPF2, CIAPIN1, CMC1, CNOT11, CNOT4, COL11A1, COL11A2, COL14A1, COL6A1, COX4I2, CPSF6, CPXM2, CRISPLD1, CRYAA, CRYBA2, CSDC2, CSE1L, CTDSPL2, CYP27B1, DDB1, DDX10, DDX56, DENND4B, DHX58, DMRT2, DPPA4, DTNA, EBNA1BP2, EEIG1, EID3, EIF2AK2, EIF3L, ELOA2, ELOB, ENPP4, ENY2, EPC2, ERBIN, ERGIC1, EXOC3, EXOSC8, EYA3, FAIM2, FAM24B, FBLIM1, FBXW7, FCHO2, FFAR2, GCKR, GPR35, HDC, HOXD13, HRAS, HTN1, HTR4, HYAL2, ICOS, IFNA7, IFT57, IMMT, IMPDH2, INPP5E, IQCH, ISM1, JUNB, KPNB1, KRABD2, LCA5, LPIN3, LRATD1, LRCH1, LRRK1, LSM2, LSM4, LSM5, LSM6, MAGEB18, MAK16, MAPDA, MAPK13, MAT2A, MC2R, MCM3, MCM6, MDC1, MEPCE, MFAP5, MPEG1, MRPL3, MT1F, NKD1, NMBR, NOP53, NPBWR2, NSMCE3, NUP160, NXF1, OR10AG1, OR2T1, OR4A47, OR6N2, ORC2, OTOP1, OXNAD1, PC, PDK2, PELI1, PIBF1, PKM, PKMYT1, PMP2, POLR2H, POU5F1, PPP4R3B, PPP5C, PRC1, PRPF3, PRPF31, PRSS23, PSMB2, PSMG3, PSRC1, PTDSS2, PYM1, RAB36, RAD51, RANBP2, RAP1B, RBM14, RBM15, RBX1, RECK, RELA, RFX7, RHOA, RHOB, RNF214, RPL39, RPP30, RTN2, RTP4, S100A12, SACK1C, SACK1D, SCLY, SCN2B, SEMA6C, SHE, SIM2, SKIC8, SLC22A11, SLC41A3, SLC4A11, SLC50A1, SNRNP200, SNRPG, SNX14, SUDS3, SYT15, SYT7, TANGO2, TEF, TFB2M, THSD1, TMEM160, TMT1A, TNS4, TOE1, TPP2, TRAF2, TRAPPC2, TRMT11, TTBK1, TTLL4, USP48, VIT, WASHC4, WDR33, WNT9A, WTAP, XRN2, ZBTB16, ZC3H13, ZC3HAV1, ZNF24, ZNF287, ZNF45

Column: 13073_2018_570_MOESM6_ESM.xlsx-Tabelle1-Unnamed_2
Caption: contribution of off-target effects to the observed activity for a given siRNA [28]. Roughly **6**  Results of secondary assay, excel file format. (XLSX 18 kb)
Genes (31): ANLN, ATR, AZGP1, BRD4, CAD, CCDC92, CNOT4, CRYBA2, DDX39B, EEIG1, EIF2AK2, ENY2, ERBIN, IMPDH2, LPIN3, NXF1, OR4A47, PPP4R3B, PRSS23, RBM15, RFX7, RPP30, RTN2, SIM2, SYT15, TEF, TTLL4, WTAP, ZC3H13, ZC3HAV1, ZNF24
